Paper: PMC12861837
Source: Rummagene, which extracts columns of genes from supplementary tables. Genes are given as human symbols even where the study used another organism, and not in the table's order.

Column: JOR-44-0-s009.xlsx-C1-_Naive-IU_1_Week-Activated
Genes (434): ABCB1 ABCB4 ABL1 ACSL4 ACTN4 ADAM17 ADIPOQ ADIPOR1 AGT AIFM1 AKT1 ALKBH7 ANGPT2 API5 APP ARAF ARID1A ARID3A ASXL1 ATF6 BACH1 BAX BCL6 BCL6B BCOR BHLHE40 BID BMPR2 C1QA C5AR1 CAB39L CARM1 CASP3 CASP4 CAT CCAR2 CCBE1 CCDC12 CCN1 CCN4 CCND1 CCR1 CCR2 CD38 CD44 CEBPD CHUK CITED2 CLUH CNR1 COL1A1 CPXM1 CREBBP CSF1 CSF1R CSF2RA CTBP1 CTDSP1 CTNNB1 CTSK CUL3 CX3CL1 CX3CR1 CXCL12 CXCR4 CYBB DAP3 DCLK1 DDR2 DDX3X DEF6 DES DHX9 DMD DNAJB6 DOCK1 DOCK8 DROSHA E2F1 E2F2 E2F6 ECM1 EDN1 EDNRA EGFR EGLN2 EGR1 EIF2AK2 EIF2AK3 EIF4EBP1 EIF5A EIF6 ELAC2 ELAVL1 ELK1 ELL2 EP300 EP400 EPRS1 ERBB2 ERG ERN1 ETS1 ETS2 ETV1 F2R FABP3 FADD FADS2 FASN FGFR1 FHL2 FMOD FN1 FOS FOXC1 FOXO1 FOXO4 FSTL1 GABARAP GAPDH GAS6 GFER GFM2 GIPC1 GNA12 GNAQ GPC1 GPR176 GPS2 GSDMD HAPLN1 HAX1 HBEGF HDAC6 HEMK2 HIBCH HIF1A HILPDA HJURP HMG20A HMGXB4 HNRNPR HOXA7 HOXA9 HOXC6 HRAS HSP90B1 HTT IFI16 IFNAR1 IFNGR1 IFRD1 IFT57 IGF1 IGFBP3 IGFBP5 IKBKB IKBKG IL11RA IL1R1 IL33 IL6R IMMT INHBA INSIG1 INSR IRF1 IRF2 IRF3 IRF5 IRF7 IRF8 IRF9 ISLR ITGA11 ITGA2 ITGA5 ITGA9 ITGAV ITGB3 ITPR2 JAG1 JAK1 JAK2 JUN JUNB KAT2A KAT5 KDM3A KITLG KLF15 KLF4 KLF5 KLF6 LAMA5 LARP1 LGALS1 LIPE LNX2 LOX LOXL1 LOXL2 LOXL3 LPL MAFB MALSU1 MAOA MAP2K1 MAP3K1 MAP3K14 MAP4K4 MAPK14 MAPK3 MAPK8 MAPKAP1 MBD2 MDK MECOM MED13 MED16 MET METTL1 MEX3A MFAP4 MFGE8 MIF MITF MKNK1 MLKL MMP9 MRPL12 MRPL14 MRPS5 MRTFA MRTFB MTO1 MYC MYD88 MYH9 MYO6 MYOD1 NCF1 NCOA3 NDRG1 NDUFA13 NEK8 NET1 NEU1 NFAT5 NFATC2 NFKB1 NFKBIA NOTCH2 NPM1 NR4A3 NRDE2 NRIP1 NSD3 NSG1 OSMR OTUD1 P2RX4 P2RY6 PACS1 PAFAH1B1 PARP1 PARP9 PBX3 PDGFB PDGFC PEBP1 PHIP PIEZO1 PINK1 PKIA PLAU PLAUR PLEKHH2 PNPLA2 POLR2M POSTN PPARA PPARG PPARGC1A PPARGC1B PPDPF PPID PPIF PPP2CA PPP5C PRDM5 PRKAA2 PRKCB PRKCD PTK2 PTTG1 RAB27A RAB7A RABGEF1 RAC1 RARS1 RBL2 RBPJ RCN3 REL RELA RELB RET RIGI RIPK2 RIPK3 RNF138 RNF187 ROCK1 ROCK2 ROR1 ROR2 RRAS2 RUNX2 RUVBL1 RXRA RYR1 S100A8 S100A9 S1PR2 SASH1 SCD SDCBP SEC23A SELP SEMA7A SENP3 SERPINE1 SERPINH1 SERTAD2 SF3B1 SIAH2 SLC15A4 SLC22A5 SLC39A14 SLC40A1 SMAD2 SMAD3 SMAD4 SMAD7 SMARCA4 SMYD1 SNAI1 SOD1 SOX11 SOX4 SOX7 SOX9 SP1 SPI1 SPP1 SPRYD7 SRC ST6GAL1 STAT1 STAT3 STAT6 STING1 STK11 STUB1 STX18 SULF2 SURF1 SYVN1 TBX3 TCF3 TCF4 TCF7L2 TCOF1 TEAD1 TEAD2 TEAD3 TEAD4 TFDP1 TFRC TGFB1 TGFB2 TGFB3 THOC1 THRA TICAM1 TIMP3 TLN1 TLR4 TMPO TNC TNFRSF1A TNFSF10 TNFSF12 TOP1MT TP53 TRA2B TRAF3 TRAPPC1 TRPM7 TRPV4 TSC1 TSC2 TSPO TWIST1 TYK2 TYROBP UBA2 UBTF UCHL3 USF2 USP1 USP36 USP38 USP7 VCAM1 VEGFB VGLL3 VIPAS39 VTN WFS1 WNT5B XBP1 YAP1 YARS2 ZAP70 ZBTB10 ZBTB18 ZEB1 ZFP91 ZNF507 ZNF746 ZYX

Column: JOR-44-0-s009.xlsx-C2-_Naive-50_1_Week-Activated
Genes (456): ABCB4 ABL1 ACSL4 ACTN4 ADAM17 ADIPOQ AGT AIFM1 AKIRIN2 AKT1 ALKBH7 ANGPT2 API5 APP AR ARF1 ARID1A ARID3A ASXL1 ATF6 AURKAIP1 BAG6 BAK1 BAX BCL6B BCOR BHLHE40 BID BMP2 BMP4 BRD7 C1QA C5AR1 CAB39L CAPNS1 CARM1 CAT CCAR2 CCBE1 CCDC12 CCN1 CCN4 CCND1 CCR1 CCR2 CD38 CD44 CDC25A CDH11 CDK9 CEBPA CEBPB CEBPD CHI3L1 CHUK CITED2 CLPP CLUH CNR1 COL1A1 CPXM1 CREB1 CREBBP CSF1 CSF1R CSF2RA CSF2RB CTNNB1 CTSK CUL3 CX3CL1 CX3CR1 CXCL12 CXCR4 CYBB DCLK1 DDB2 DDR2 DDX21 DDX3X DHX9 DMD DOCK1 DOCK8 DUSP1 DYRK1B E2F1 E2F2 E2F6 EBF1 ECM1 EDNRA EGFR EGR1 EHMT1 EIF2AK2 EIF2AK3 EIF4G2 EIF5A ELAVL1 ELK1 ELL2 EP300 EP400 EPRS1 ERBB2 ERG ERN1 ETS1 ETS2 ETV1 EXT1 F2R FABP3 FADD FBXW7 FGFR1 FHL2 FLI1 FMOD FN1 FOS FOXC1 FOXO1 FOXO4 GABARAP GABARAPL2 GAS6 GFM2 GNA12 GNAQ GPC1 GSDMD H2AZ1 HAPLN1 HAX1 HDAC6 HEMK2 HIBCH HIF1A HIVEP1 HMG20A HMGA1 HMGXB4 HNRNPR HOXA7 HOXA9 HOXC6 HRAS HSF2 HSP90B1 HTT ID1 IFI16 IFNAR1 IFNGR1 IFRD1 IFT57 IGF1 IGFBP3 IGFBP5 IKBKB IKBKE IKBKG IL11RA IL17RA IL33 IL6R IMMT INHBA INHBB INSR IRF1 IRF2 IRF3 IRF5 IRF7 IRF8 IRF9 ITGA11 ITGA5 ITGA9 ITGAV ITGB3 ITPR2 JAG1 JAK1 JAK2 JUN JUNB KAT2A KAT5 KDM3A KDM4B KLF15 KLF4 KLF5 KLF6 L2HGDH LAMP2 LARP1 LGALS1 LGALS3 LIMS1 LIPE LOX LOXL1 LPCAT1 LPL MAFB MAP2K1 MAP3K1 MAP3K14 MAP4K4 MAPK14 MAPK3 MAPK7 MAPKAP1 MBD2 MBIP MDK MECOM MEF2A MEMO1 MET METTL1 METTL14 METTL3 MEX3A MFAP4 MFGE8 MIF MITF MKKS MKNK1 MMP12 MMP3 MMP9 MRPL12 MRPS5 MRTFA MRTFB MTO1 MYC MYCL MYD88 MYH9 MYO6 MYOD1 NCAM1 NCF1 NCOA3 NDUFA13 NET1 NEU1 NFAT5 NFATC2 NFE2L2 NFKB1 NFKBIA NOTCH2 NPM1 NR4A3 NRDE2 NRF1 NRIP1 NSUN3 OGT ORAI1 P2RX4 PAFAH1B1 PARP1 PARP9 PBX3 PDGFB PHIP PIN1 PINK1 PKIA PKM PLAU PLAUR PLEKHH2 PLIN1 PNO1 PNPLA2 POLR2M POSTN PPARA PPARG PPARGC1A PPARGC1B PPID PPIF PPP2CA PPP3CA PPP5C PRDM5 PREX1 PRKAA2 PRKCA PRKCB PRKCD PRKCE PRNP PTK2 PTTG1 RAB1B RAB27A RAC1 RBL2 RBPJ REL RELA RELB RELL1 RET RHOA RIGI RIPK2 RNASEH1 RNF138 ROCK1 ROR1 ROR2 RRAS2 RUNX2 RUVBL1 RXRA RYR1 S100A16 S100A8 S100A9 S1PR2 SASH1 SCAP SCD SDCBP SEC23A SELP SEMA7A SENP3 SERPINE1 SERPINH1 SERTAD2 SF3B1 SLC15A4 SLC22A5 SLC40A1 SLC47A1 SMAD1 SMAD2 SMAD3 SMAD4 SMAD7 SMARCA4 SMARCA5 SMYD1 SNAI1 SOX11 SOX4 SOX9 SP1 SP3 SPHK1 SPI1 SPP1 SRC SREBF1 SREBF2 SS18 ST6GAL1 STAT1 STAT2 STAT3 STAT5B STAT6 STING1 STX18 SURF1 SYVN1 TBX2 TCF12 TCF3 TCF4 TCF7L2 TCOF1 TEAD1 TEAD2 TEAD3 TEAD4 TFDP1 TFEB TFRC TGFB1 TGFB3 TGM2 THBS4 THOC1 THPO THRA TICAM1 TIMP3 TLR4 TMPO TNC TNFRSF1A TNFSF12 TP53 TP63 TRA2B TRAF3IP2 TRAPPC1 TRIB1 TRIM2 TRPM7 TRPV4 TSC1 TSC2 TSPO TTYH3 TWIST1 TXN2 TXNDC5 TYK2 TYROBP UBA2 UBE2E2 USF2 USP1 USP28 USP36 USP7 VCAM1 VEGFB VEGFC VGLL3 VIPAS39 WFS1 WNT5B WTAP XBP1 YAP1 YARS2 YTHDF1 ZAP70 ZBTB10 ZBTB18 ZDHHC3 ZEB1 ZFP91 ZHX2 ZNF106 ZNF507 ZNF746 ZYX

Column: JOR-44-0-s009.xlsx-C3-_Naive-100_1_Week-Activated
Genes (434): ABCB1 ABCB4 ABL1 ACOX1 ACSL4 ADAM17 ADGRF5 ADIPOQ AGT AIFM1 AKT1 ALDH1A2 ALKBH7 ANGPT2 API5 APP AR ARID1A ARID3A ASXL1 BACH1 BAG6 BAK1 BAX BCL6B BCOR BHLHE40 BID BMP2 BMPR2 C1QA CARM1 CAT CCAR2 CCBE1 CCDC12 CCN1 CCN2 CCN4 CCNI CCR1 CCR2 CD38 CD44 CDH11 CEBPD CEMIP CHI3L1 CHUK CITED2 CNR1 COL1A1 CPXM1 CREBBP CSF1 CSF1R CSF2RA CTBP1 CTNNB1 CTSK CUEDC2 CUL3 CX3CL1 CX3CR1 CXCL12 CXCR4 CYBB DCLK1 DDB2 DDR2 DDX21 DDX3X DHX9 DMD DOCK1 DOCK8 DUSP1 DYRK1B E2F1 EBF1 ECM1 EDN1 EDNRA EGFR EGR1 EHMT1 EIF2AK2 EIF2AK3 EIF3I EIF5A EIF6 ELAVL1 ELK1 ELL2 EP300 EPRS1 ERBB2 ERG ERN1 ETS1 ETS2 ETV1 F2R FABP3 FADD FGF2 FGFR1 FHL2 FMOD FN1 FOS FOXC1 FOXO1 FOXO4 GABARAP GABARAPL2 GAPDH GAS6 GFER GFM2 GNA12 GNAQ GPC1 GPR176 GPS2 GSDMD HAPLN1 HAX1 HEMK2 HIBCH HIF1A HIVEP1 HJURP HMG20A HMGA1 HMGXB4 HNRNPR HOXA7 HOXA9 HOXC6 HRAS HSP90B1 HTT ID1 IFI16 IFNAR1 IFNGR1 IFT57 IGF1 IGFBP5 IKBKB IKBKG IL11RA IL17RA IL33 IL6R IMMT INHBA INSR IRF1 IRF2 IRF3 IRF5 IRF7 IRF8 IRF9 ISLR ITGA11 ITGA5 ITGA9 ITGAV ITGB3 ITGB5 ITPR2 JAG1 JAK1 JAK2 JUN JUNB KAT2A KAT5 KDM3A KITLG KLF15 KLF4 KLF5 KLF6 LARP1 LDHB LGALS1 LIPE LOX LOXL1 LPCAT1 LPL LTBR MAFB MAP2K1 MAP2K4 MAP3K1 MAP3K14 MAP4K4 MAPK3 MAPK8 MAPKAP1 MBIP MDK MECOM MED1 MEF2A MET METTL1 METTL14 METTL3 MEX3A MFAP4 MFGE8 MIF MITF MKNK1 MLKL MMP12 MMP13 MMP9 MRAS MRPL12 MRPL14 MRPS5 MRTFA MRTFB MTO1 MYC MYCL MYD88 MYH9 MYO6 MYOD1 NCAM1 NCF1 NCOA3 NDRG1 NDUFA13 NEK8 NET1 NEU1 NFAT5 NFATC2 NFATC4 NFIC NFKB1 NFKBIA NLRC5 NONO NOTCH2 NPM1 NR3C2 NR4A3 NRDE2 NRIP1 NSG1 NSUN3 OGT ORAI1 OSMR P2RX4 P2RY6 PAFAH1B1 PARP1 PARP9 PBRM1 PBX3 PDGFB PDGFC PF4 PHIP PINK1 PKIA PLAU PLAUR PLEKHH2 PNPLA2 POGLUT3 POLR2M POSTN PPARA PPARG PPARGC1A PPARGC1B PPID PPIF PPP2CA PPP5C PRDM5 PRKAA2 PRKCB PRKCD PRKD1 PRKDC PTK2 PTTG1 RAB27A RAB7A RABGEF1 RAP1GAP RARS1 RCN3 REL RELA RELB RELL1 RIGI RIPK2 RNF138 ROCK1 ROR1 ROR2 RUNX2 RUVBL1 RXRA RYR1 S100A16 S100A8 S100A9 S1PR2 SASH1 SCAP SCD SDCBP SEC23A SELP SEMA7A SENP3 SERPINE1 SERPINH1 SERTAD2 SF3B1 SIAH2 SIRT7 SLC15A4 SLC22A5 SLC40A1 SMAD1 SMAD2 SMAD3 SMAD4 SMAD7 SMARCA4 SMYD1 SNAI1 SOX11 SOX4 SP1 SP3 SPI1 SPP1 SPRYD7 SRC SS18 ST6GAL1 STAT1 STAT2 STAT3 STAT5B STING1 STK11 STUB1 STX18 SURF1 SYVN1 TBX3 TCF3 TCF4 TCF7L2 TCOF1 TEAD1 TEAD2 TEAD3 TEAD4 TFDP1 TFEB TFRC TGFB1 TGFB2 TGFB3 THBS1 THBS4 THOC1 THRA TICAM1 TLN1 TLR4 TMPO TNC TNFRSF1A TNFSF12 TP53 TRAPPC1 TRIB1 TRIM2 TRPM7 TRPV4 TSC1 TSPO TWIST1 TXNDC5 TYK2 TYROBP UBA2 UBE2E2 USP1 USP36 USP7 VCAM1 VCL VEGFB VGLL3 VIPAS39 VTN WFS1 WNT5B XBP1 YAP1 YARS2 YTHDF1 ZAP70 ZBTB10 ZBTB18 ZDHHC3 ZEB1 ZFP91 ZHX2 ZNF507 ZNF746 ZYX

Column: JOR-44-0-s009.xlsx-C7-_IU_2-4_Weeks-Activated
Genes (365): ABCB4 ABL1 ACTN4 ADAM17 ADIPOQ ADIPOR1 AIFM1 AKT1 ALDH1A2 ANGPT2 ANXA7 API5 APP AR ARHGAP21 ARHGAP5 ARID1A ARID3A ATF6 AXL BACH1 BANF1 BAX BCL6 BCL6B BCOR BHLHE40 BID BMP2 BMPR1B BMPR2 BPIFB1 C5AR1 CARM1 CASP4 CAV1 CCAR2 CCBE1 CCN2 CCN4 CCR2 CD38 CD44 CDH11 CDK5 CDK6 CDKN1A CEBPD CHUK CITED2 CLEC11A CNR1 COL1A1 CPXM1 CREB1 CREBBP CSF1 CSF1R CTNNB1 CUL3 CX3CR1 CXCL12 CXCR4 CYBB DCLK1 DDB1 DDB2 DDR2 DEF6 DMD DOCK8 E2F1 ECM1 EDN1 EDNRA EEF1A2 EGFR EGR1 EIF2AK3 EIF4EBP1 EIF6 ELK1 ELL2 EP300 EPHA2 EPHB4 ERBB2 ERG ERN1 ESR1 ETS1 ETS2 ETV1 F2R F3 FABP3 FADD FGF2 FGFR1 FLT3LG FMOD FN1 FOS FOXC1 FOXO1 FOXO4 GABARAP GAPDH GAS6 GFER GNA12 GNAQ GPR176 GPS2 GPX4 GSDMD HAPLN1 HAX1 HBEGF HDAC6 HEMK2 HIBCH HIF1A HILPDA HJURP HLF HMG20A HMGXB4 HNRNPU HOXA9 HOXC6 HSP90B1 HTT IFNAR1 IFT57 IGF1 IGFBP5 IKBKB IKBKG IL11RA IL1R1 IL33 IL6R IMMT INHBA INSR IRF1 IRF2 IRF3 IRF5 IRF7 IRF8 ITGA11 ITGA2 ITGA9 ITGAV ITGB3 ITPR2 JAG1 JAK1 JAK2 JUNB KAT5 KDM3A KDM5A KLF15 KLF4 KLF6 L2HGDH LACTB LAMP2 LARP1 LAS1L LGALS1 LIMS1 LOX LOXL1 LOXL3 LPL MAFB MAP3K1 MAP3K14 MAP4K4 MAPK14 MAPK3 MAPK7 MAPK8 MAPKAP1 MBIP MCAM MDK MECOM MET METTL1 MEX3A MFAP4 MITF MKNK1 MLKL MMP12 MRPS5 MRTFA MRTFB MYC MYCBP2 MYD88 MYO6 NCF1 NDUFA13 NEK8 NET1 NFAT5 NFATC1 NFATC2 NFKB1 NFKBIA NPM1 NR4A1 NR4A3 NRDE2 NSG1 P2RX4 PAF1 PBX3 PDGFC PF4 PGRMC2 PINK1 PLAU PLAUR PLEKHH2 PNPLA2 POGLUT3 POLR2M POSTN PPARA PPARGC1A PPARGC1B PPID PPP5C PRDM5 PRKAA2 PRKCB PRKCD PTGIS PTH1R PTK2 PTPRJ RAB27A RAB7A RABGEF1 RAC1 REL RELA RELB RICTOR RIGI RIPK2 RIPK3 RNF181 RNF187 RNF5 ROCK1 ROR1 ROR2 RUNX1 RUNX2 RXRA RXRB RYR1 S100A8 S100A9 S1PR2 SASH1 SCD SCN1B SDCBP SELP SEMA7A SERPINE1 SERPINH1 SF3B1 SIAH2 SLC15A4 SLC22A5 SLC40A1 SMAD2 SMAD3 SMAD4 SMAD7 SMYD1 SNAI1 SOD1 SOX11 SOX4 SOX9 SP1 SPI1 SPP1 SPRYD7 SRC SREBF2 SS18 ST6GAL1 STAT1 STAT3 STING1 STK11 STX18 SYVN1 TBK1 TBX3 TCF3 TCF7L2 TEAD1 TEAD2 TEAD3 TFRC TGFB1 TGFB2 TGFB3 THBS1 THOC1 THY1 TICAM1 TLR2 TLR3 TLR4 TNC TNFRSF1A TNFSF12 TOP1MT TP53 TRAF6 TRAPPC1 TRPM7 TRPV4 TRRAP TSC1 TSC2 TSPO TWIST1 TXNDC5 TYROBP UBA2 UCHL3 USP1 USP22 USP36 VCAM1 VCL VEGFB VGLL3 VIPAS39 WFS1 XBP1 YARS2 ZBTB10 ZBTB18 ZDHHC3 ZEB1 ZFHX3 ZFP91 ZNF507 ZNF746

Column: JOR-44-0-s009.xlsx-C8-_50_1-2_Weeks-Activated
Genes (231): ABCB4 ABL1 ACTN4 ADAM17 AKR1B10 AKT1 ANGPT2 APP ARID3A ATF2 ATF6 BAK1 BAX BID BSG C1QA C5AR1 CASP4 CBX7 CCR1 CCR2 CCR5 CD38 CD44 CDH11 CDK2 CDKN1A CEBPA CEBPD CHI3L1 CHUK CITED2 CSF1 CSF1R CTNNB1 CTSS CXCL12 CYBB DCLK1 DYRK1A E2F1 E2F6 EGF EGFR EGR1 EIF2AK2 EIF2AK3 EIF4E EIF4G2 EIF6 ELL2 EP300 ERBB2 ERG ERN1 ETS1 EXT1 F2R FAM117B FBXL6 FN1 FOS FOXC1 FOXO4 GABARAP GABARAPL1 GLI2 GNAQ GSDMD GSE1 HAPLN1 HDAC6 HEMK2 HIF1A HIVEP1 HMG20A HMGXB4 HOXA9 HPSE HTT IFNAR1 IFNGR1 IFRD1 IGF1 IKBKB IKBKE IKBKG IL17RA IL18 IL33 IRF1 IRF2 IRF3 IRF5 IRF7 ITGA11 ITGA5 ITGAV ITPR2 JAK1 JAK2 JUNB KDM3A KITLG KLF6 L2HGDH LAMA5 LIPE LOXL1 LPCAT1 LPCAT3 MAFF MAP2K1 MAP3K1 MAP3K14 MAP3K5 MAPK14 MAPKAPK2 MET MFGE8 MIF MITF MKNK1 MMP9 MRTFA MRTFB MYC MYD88 NCF1 NCOA3 NDUFA13 NFAT5 NFATC1 NFE2L2 NFKB1 NFKBIA NOX4 NPM1 NPR1 NRF1 PDGFB PIEZO1 PLAT PLAU PLAUR POGLUT3 PPARGC1A PPP2CA PRKAA2 PRKCD PTGES PTPRJ RAB1B RABGEF1 RB1 RBL2 RBP4 RBPJ REL RELA RIGI RIPK2 RIPK3 ROCK1 ROR1 RUNX2 S100A8 S100A9 SCD SELP SELPLG SEMA7A SENP1 SIAH1 SIAH2 SIRT1 SLC15A4 SLC40A1 SMAD2 SMARCAL1 SOX4 SOX9 SP1 SPHK1 SPI1 SPP1 SPRY2 SPRYD7 SQSTM1 ST6GAL1 STAG2 STAT1 STAT3 STING1 STX18 SYVN1 TBX2 TCF3 TCF4 TCF7L2 TEAD2 TFDP1 TFRC TGFB1 TGM2 THEM6 TICAM1 TLN1 TLR3 TLR4 TLR7 TMBIM6 TMPO TNFRSF1A TNFSF10 TP53 TRADD TRAF3 TRAPPC1 TRPM7 TRPV4 TSC2 TWIST1 TYK2 USP22 XBP1 ZBTB48 ZEB1 ZFP91 ZNF507 ZYX

Column: JOR-44-0-s009.xlsx-C9-_50_2-4_Weeks-Activated
Genes (323): ABCB4 ACKR3 ACVRL1 ADAM17 ADIPOR1 AGT AGTR2 AKT1 AMBRA1 ANGPT2 API5 APP AR ARHGAP21 ARHGAP5 ARID1A ARID3A ARID4B ARNT2 ASXL2 ATF2 BANF1 BAX BCL2 BMP2 BMP4 BMPR2 BRD7 BSG C1QA C3AR1 C5AR1 CASP1 CASZ1 CAV1 CCAR1 CCAR2 CCBE1 CCDC3 CCL11 CCN2 CCNC CCR2 CD36 CD38 CD44 CDK5 CDK6 CEBPA CEBPD CHCHD5 CHUK CITED2 CLEC11A CLEC4A CNR1 COL1A1 CPSF3 CPXM1 CREB1 CREB3L1 CREBBP CSF1 CSF1R CTNNB1 CUL3 CX3CR1 CXCL12 CYBB CYP27A1 DDIT3 DDR2 DEF6 DICER1 DOCK8 DYSF E2F1 EBF2 EDN1 EDNRA EGR1 EHMT1 EIF2AK2 EP300 EPAS1 EPHB4 ERBB2 ERG ERN1 ESR1 ETS1 ETV1 EXT1 F2R FABP3 FADD FASN FBXL6 FCGR2A FGF2 FGF7 FGFR1 FLCN FN1 FOXC1 FOXO4 FSTL1 FZD4 GAB2 GABARAP GABARAPL1 GAPDH GAS6 GATA2 GLI2 GNA12 GSDMD HAPLN1 HCAR1 HEMK2 HIF1A HMG20A HMGB2 HMGXB4 HOXA9 HSP90B1 HTT IDH1 IFNAR1 IGF1 IGF1R IKBKB IKBKE IKBKG IL17RA IL18 IL33 IL6R ILF3 IMMT INHBA INHBB INSIG2 IRF1 IRF2 IRF3 IRF7 IRF9 ITGA11 ITGA5 ITGAV ITGB6 ITPR2 JAG1 JAK1 JAK2 KDM3A KITLG KLF10 KLF4 KLF6 KMT2A LACTB LAS1L LEP LGALS3 LIMS1 LMO4 LNX2 LOXL1 LRRC8C LTBP2 LTBR MAFB MAOA MAP3K1 MAP3K14 MAPK7 MAPK9 MAPKAP1 MBD2 MDK MED1 MEDAG MET MITF MKNK1 MRTFA MRTFB MSTN MTTP MYD88 NCF1 NCKAP1L NCOA2 NCOA3 NFAT5 NFATC1 NFATC2 NFE2L2 NFKB1 NFKBIA NLRC5 NONO NOX4 NPC1 NPM1 NR1H2 NR1H3 NR3C2 NUCLEOLIN OAT P2RX4 PAF1 PAFAH1B1 PARP2 PDGFC PER2 PF4 PIK3C3 PLA2R1 POGLUT3 POSTN POU2F2 PPARG PPIF PRCP PRDM5 PRKAA2 PRKCB PRKCD PRKCE PRKD1 PRKN PTGS1 PTN PTPRJ RAB2A RAC1 RARRES2 RELA RET RETN RIGI RIPK2 ROCK1 ROR1 RUNX2 S100A8 S100A9 SASH1 SCAP SEMA7A SENP1 SF3B1 SLC22A5 SLC40A1 SLC47A1 SMAD1 SMAD2 SMAD7 SMARCB1 SP1 SP3 SPI1 SPP1 SPRING1 SPRY1 SPRY2 SPRYD7 SRA1 SRC SREBF1 SREBF2 SRSF2 SS18 ST6GAL1 STAT1 STAT5A STING1 STK24 STX18 SYT11 TBK1 TBX3 TCF7L2 TEAD2 TERF2IP TFE3 TGFB1 TGFB3 THEM6 THPO THRA THRB TICAM1 TLR3 TLR4 TMPO TNC TNFRSF1A TNFRSF1B TP53 TPM3 TRA2B TRAF3IP2 TRIM2 TRPV4 TSC2 TWIST1 TYK2 UBA1 USP1 UTS2R VEGFA VGLL3 VSIR XBP1 YTHDF2 ZBTB10 ZBTB18 ZEB1 ZNF507

Column: JOR-44-0-s009.xlsx-C10-_IU-50_1_Week-Activated
Genes (51): ADAM17 AGT APP ATG5 BBS4 CEBPB CEBPD CLPB CLPP CTNNB1 DYRK1B EHMT1 ELAVL1 FAR1 FOXO1 HAX1 IFI16 IKBKB IL33 INSR IRS2 KAT5 LPCAT3 MAP4K4 MAPT MKKS MYC NCOR1 NFE2L1 NFE2L2 NFKB1 NRF1 PEX5 PHF12 PPARGC1A RICTOR RNASEH2B SLC40A1 STAT1 STAT3 STAT5B STING1 STK11 TEAD1 TGFB1 TP53 TP63 TRIB1 TSC2 TSPO WTAP

Column: JOR-44-0-s009.xlsx-C11_IU-_50_2_Weeks-Activated
Genes (95): AGPAT2 ALDH1A2 ANLN API5 APOE ARHGAP5 ARID3A BBS4 BHLHE40 CCR1 CCR2 CD44 CDKN1A CITED2 CLPP COLQ CPXM1 CTNNB1 CUL4B CXCL12 DAB2IP DCLK1 DDR2 EGR3 ELL2 ENPP2 EPHA2 ERN1 F2R FGF2 FGFR2 FLT1 FN1 GAPDH GNAQ GPX8 HDAC1 HEXIM1 HIPK2 HMG20A HMGXB4 HSPA9 HUWE1 IGFBP3 ITGA11 JAK1 KAT5 KDM5A LACTB MED13 MET MKKS MPST MRTFB MYC MYOD1 NEK8 NFE2L1 NOTCH2 NOX4 NPM1 PDGFB PDGFC PDGFRB PKNOX2 PRKAA2 PRRX1 PTGES PTPN3 RAB7A RB1 RELA RICTOR RNF5 ROCK1 RXRA RXRB SCN1B SELENOS SH3BP2 SMAD1 SMAD4 SMTNL1 SNAI1 SNAI2 SOX9 STAT3 STK11 TEAD2 TGFB2 TGFBR2 TLR4 TNC TP63 VGLL3

Column: JOR-44-0-s009.xlsx-C12_IU-50_4_Weeks-Activated
Genes (100): ACE AIFM1 ALKBH7 ANGPTL4 APC ASXL1 ATF3 ATG5 BAX CAB39L CAPN6 CCDC3 CD44 CEBPA CHD8 CLOCK CLPB COMMD1 DAP3 DYRK1B DYSF E2F1 EGFR EHMT2 ELAVL1 ERBB2 FASN FLCN HAX1 HIPK2 HMGA1 HRAS HSF2 HTT IDH1 IFT57 IGBP1 INSR IPMK ITPR1 KAT5 KLF15 LONP1 LPL LRRK2 MAP2K4 MAP4K4 METTL3 MEX3A MKKS MNT MRPL14 MRPS5 MYC MYOD1 NAMPT NEU1 NFE2L2 NFIA NFIL3 P2RY6 PEBP1 PER1 PITHD1 PKD1 PLCL1 PML PMVK PNPLA2 PPARA PPARG PPARGC1A PPARGC1B PRKAR2B PRKN PSEN1 PTPN11 PTTG1 RNF5 SCD SERTAD2 SFRP1 SIX5 SLC40A1 SREBF1 STK24 STX18 SURF1 TCF3 TCF4 TCOF1 TFRC TGFB1 TP53 TP63 UHRF2 WTAP XBP1 YARS2 ZHX2

Column: JOR-44-0-s009.xlsx-C13-_50_-100_1_Week-Activated
Genes (13): BBS4 CDKN1B HSF2 KLF6 MKKS MYC NFE2L1 NFE2L2 NRF1 PTEN RICTOR STAT3 WTAP

Column: JOR-44-0-s009.xlsx-C14-50_-100_2_Weeks-Activated
Genes (223): ABCB4 ADAM17 AKR1B10 ALDH1A2 ANGPT2 ARHGAP21 ARID3A ARNT2 BANF1 BBS4 BCL2 BID C1QA C3AR1 CASP4 CASZ1 CAV1 CCR1 CCR2 CD44 CDH11 CDKN1A CEBPA CEBPD CHUK CITED2 CLEC11A COLQ CSF1 CTNNB1 CUL3 CUL4B CX3CL1 CXCL12 CYBB CYP2E1 DAB2IP DCLK1 DDR2 DMD DOCK8 EDN1 EDNRA EGR1 EIF2AK2 ELL2 ERG ETS1 ETV6 F2R FGF2 FLT3LG FN1 FOXC1 FOXO4 FZR1 GABARAP GABARAPL1 GAPDH GATA2 GNA12 GNAQ GPS2 GSDMD HAPLN1 HDAC6 HEXIM1 HIF1A HJURP HMG20A HMGXB4 HMOX2 HOXA9 HPSE HTT IFNAR1 IFRD1 IGF1 IKBKB IKBKG IL33 IMMT IRF1 IRF2 IRF3 IRF5 IRF7 IRF9 ITGA11 ITGA5 ITGAV ITGB1 ITPR2 JAK1 JUNB KDM3A KDM4B KDM5A KITLG KLF6 KPNB1 LACTB LAIR1 LGALS3 LIMS1 MAP3K1 MAPK14 MAPK9 MAPKAP1 MAPKAPK2 MAVS MED1 MET MITF MKNK1 MMP12 MRTFA MRTFB MSX1 MYD88 MYOD1 NCF1 NCOA3 NFATC1 NFATC2 NFE2L1 NFKB1 NFKBIA NME1 NONO NOX4 NPM1 NRDE2 NTRK2 PAF1 PDGFB PDGFC PF4 PIEZO1 PLAU PLAUR POGLUT3 PPARGC1A PPP2CA PRKAA2 PRKCD PROCR PTPRJ RAB7A RB1 RBPJ RC3H2 REL RELA RICTOR RIGI RIPK2 RIPK3 ROCK1 ROR1 RUNX2 RXRA RXRB SASH1 SCN1B SELP SELPLG SENP3 SH3BP2 SHARPIN SLC15A4 SLC22A5 SLC40A1 SMAD4 SMAD7 SMTNL1 SNAI2 SOX4 SOX9 SP1 SPI1 SPP1 SPRY2 SPRYD7 SRC STAT1 STAT3 STING1 STK11 STX18 TBK1 TCF7L2 TEAD2 TEAD3 TGFB2 TGFBR2 TICAM1 TLR2 TLR3 TLR4 TLR7 TNC TP53 TPM3 TRAF3IP2 TRAPPC1 TSC1 TSC2 TSHZ3 TWIST1 TYK2 TYROBP UBA1 UBR5 VEGFA VGLL3 VIPAS39 VTN XBP1 ZBTB10 ZBTB18 ZEB1 ZYX

Column: JOR-44-0-s009.xlsx-C18_IU-100_4_Weeks-Activated
Genes (192): ABCB4 ABL1 ACOX1 ADAM17 ADIPOQ AKT1 ALKBH7 ANGPT2 AR ARID1A ARID3A ATF6 BHLHE40 BMP2 CAB39L CARM1 CAT CCN4 CD38 CD44 CDC25A CDC37 CEBPB CERS4 CHD8 CHUK CLPB CLPP CMTM3 CREB1 CREB3 CREBBP CSF1 CSF2RA CSF2RB CTNNB1 CUL3 DAP3 DCLK1 DDX21 DMTF1 DYRK1B E2F1 EDN1 EGFR EGR1 EIF2AK3 EIF3M EIF4G1 EIF5A ELAVL1 ELL2 EPHB4 ERBB2 ERN1 FBXW7 FGF7 FLCN FLI1 FN1 FOXO1 FOXO4 FURIN GABPA GRB10 H2AZ1 HAX1 HDAC6 HIBCH HIF1A HIVEP1 HMG20A HMGA1 HOXC10 HOXC6 HSF2 HSP90B1 HTT IFT57 IGF1 IKBKB IL11RA IL33 INSIG1 INSR IPMK ITGA9 ITGB6 JAG1 JUNB KAT5 KLF15 KLF3 KLF6 LCN2 LPL MAP2K1 MAP3K1 MAP3K14 METTL3 MITF MKKS MKNK1 MRPL14 MRTFA MRTFB MXI1 MYC MYCL MYD88 MYO6 MYOD1 NEU1 NFE2L1 NFE2L2 NFKB1 NGLY1 NPM1 NR4A3 NRF1 NRIP1 NUPR1 OGT ORAI1 P2RY6 PNPLA2 PPARA PPARG PPARGC1A PPDPF PPP3CA PRKCB PRKCD PTK2 PTTG1 RAB1B RASSF3 RCN3 REL RELA RELB RET RHOA RNASEH1 RNF181 RUVBL1 SAMD8 SCD SEMA7A SF3B1 SFPQ SLC15A4 SLC22A5 SLC40A1 SMAD1 SMAD3 SMAD5 SMARCA4 SOX11 SOX4 SP1 SPNS2 SS18 STAT3 STX18 SURF1 SYVN1 TCF4 TCF7L2 TFEB TFRC TGFB1 TGFB3 THBS4 TNFSF12 TP53 TP63 TRIM2 TTYH3 UHRF2 USP11 USP14 USP28 USP36 USP7 WTAP XBP1 YAP1 YARS2 ZDHHC3 ZHX2 ZNF106
